Source: Rummagene, which extracts columns of genes from supplementary tables. Genes are given as human symbols even where the study used another organism, and not in the table's order.

Genes (8): CDKN1A, METTL14, METTL3, METTL4, PPARA, TSC22D4, VPS37B, WTAP
Column: NIHMS545792-supplement-1.pdf-1-Target
Caption: of methyltransferases suggested that METTL14 (methyltransferase like 14), which shares 43% identity with METTL3 (**Supplementary Results**)

Genes (2285): A2M, AAK1, ABCA1, ABCA13, ABCB5, ABCC1, ABCC12, ABCC3, ABCC4, ABCC6, ABCC8, ABCG1, ABHD12, ABHD16A, ABHD17A, ABI1, ABL2, ABLIM2, ABLIM3, ABTB3, ACACA, ACBD6, ACLY, ACOT7, ACP2, ACSBG1, ACSF2, ACSF3, ACSL1, ACSL3, ACTB, ACTG1, ACTL8, ACTN1, ACTN4, ACTR3, ACVR1C, ACVR2B, ACYP2, ADAD2, ADAM22, ADAM23, ADAM7, ADAMTSL5, ADAR, ADARB1, ADARB2, ADCY1, ADCY10, ADCY2, ADD2, ADGB, ADGRB2, ADGRD1, ADGRG1, ADGRG6, ADGRL1, ADIPOR2, ADNP, ADRA1B, ADRB1, ADTRP, AFG2A, AGAP3, AGBL3, AGBL4, AGBL5, AGGF1, AGMO, AGO2, AHNAK, AIFM3, AIMP2, AKAP6, ALDH1A1, ALDH1L1, ALDOA, ALG13, ALG9, ALKBH5, ALOXE3, ALPI, ALX4, AMBRA1, AMMECR1, AMOTL1, AMPD3, AMZ1, ANAPC10, ANG, ANK3, ANKFN1, ANKMY1, ANKRD10, ANKRD28, ANKRD30B, ANKRD30BL, ANKRD44, ANKS1B, ANKS3, ANKS6, ANO2, ANO3, ANO4, ANP32E, ANTXR1, ANXA6, AOPEP, AP1B1, AP3M1, APBA1, APBA2, APBB2, APC2, APH1A, APOC4, APP, AQP3, ARAP1, ARF1, ARFIP2, ARHGAP22, ARHGAP23, ARHGAP24, ARHGAP31, ARHGAP32, ARHGAP42, ARHGAP6, ARHGAP8, ARHGEF6, ARHGEF9, ARID1B, ARID5B, ARIH2, ARK2N, ARL15, ARL6, ARL6IP1, ARL8B, ARMC2, ARMC9, ARMH1, ARMH4, ARPC1A, ARPC5, ARPP19, ART1, ASAP1, ASB14, ASCC1, ASCC2, ASCC3, ASF1B, ASIC1, ASIC2, ASMT, ASPM, ASS1, ASTN2, ATAD2B, ATAD5, ATE1, ATF4, ATF7IP, ATG16L1, ATG7, ATN1, ATOX1, ATP10A, ATP11A, ATP13A4, ATP1A1, ATP1A3, ATP1B1, ATP2A2, ATP5PO, ATP6AP1, ATP6V0A4, ATP8A2, ATP8B1, ATP9A, ATP9B, ATPAF1, ATXN1, ATXN2L, AUTS2, B3GALT4, B4GALT1, BACC1, BACE2, BACH2, BAG2, BAHCC1, BAIAP3, BAZ2A, BBX, BCAP31, BCAR3, BCAT1, BCOR, BCR, BEND4, BEND7, BFSP2, BICC1, BICD2, BIN1, BIRC2, BIVM-ERCC5, BLOC1S6, BLVRA, BLVRB, BMAL1, BMP2K, BMP6, BMP7, BMPR1A, BOD1, BOK, BORCS8, BPHL, BPTF, BRCC3, BRD9, BRI3BP, BRINP2, BRINP3, BTBD2, BTNL2, BTRC, BYSL, C10orf53, C10orf88, C12orf57, C1GALT1, C1QBP, C1QL4, C1orf21, C1orf216, C2CD4D, C2orf72, C4orf33, C4orf46, C8orf74, CA10, CA5B, CA8, CABCOCO1, CABIN1, CACHD1, CACNA1C, CACNA1D, CACNA1E, CACNA1S, CACNA2D2, CACNA2D3, CACNG4, CADM1, CADM2, CADPS, CADPS2, CALM2, CALN1, CALR, CAMK1D, CAMK2A, CAMK2B, CAMKK1, CAMKK2, CAMSAP1, CAMTA1, CAND1, CANT1, CANX, CAPN15, CAPN8, CAPRIN1, CAPZA1, CAPZA2, CARMIL1, CASK, CASP6, CASP7, CASZ1, CAT, CATSPERE, CAVIN1, CAVIN4, CBFA2T3, CBL, CBX5, CC2D2A, CCDC107, CCDC112, CCDC12, CCDC141, CCDC146, CCDC148, CCDC171, CCDC40, CCDC66, CCDC7, CCDC81, CCDC91, CCDC93, CCDC9B, CCK, CCNB1, CCNB1IP1, CCNE2, CCNI, CCNI2, CCNL1, CCNT1, CCS, CCT4, CCT5, CCT6A, CD109, CD151, CD164, CD300LG, CD320, CD44, CD46, CD59, CD80, CD8B, CD9, CD96, CDC42BPB, CDCA8, CDH1, CDH12, CDH13, CDH4, CDH8, CDIN1, CDK14, CDK19, CDK6, CDKAL1, CDKL4, CEACAM20, CEBPD, CECR2, CEMIP2, CENPC, CEP112, CEP55, CEP85, CERS5, CES2, CETN3, CFAP20DC, CFAP221, CFAP299, CFAP418, CFAP46, CFAP47, CFAP61, CFAP65, CFAP77, CFC1, CFC1B, CGA, CGREF1, CHAC2, CHCHD3, CHGA, CHKA, CHML, CHMP1A, CHN1, CHODL, CHRNA1, CHRNA4, CHSY3, CIBAR2, CILK1, CIMIP2C, CISD3, CKB, CKLF, CKLF-CMTM1, CKS2, CLASP1, CLCN7, CLDN18, CLEC16A, CLEC2B, CLHC1, CLIC5, CLIP1, CLIP2, CLIP4, CLSTN2, CLTC, CLU, CLXN, CMBL, CMIP, CNDP1, CNDP2, CNIH1, CNIH2, CNIH4, CNKSR3, CNNM2, CNOT11, CNOT12, CNOT2, CNTLN, CNTN1, CNTN4, CNTN6, CNTNAP2, CNTNAP4, CNTNAP5, COA1, COA8, COG2, COG5, COL19A1, COL1A1, COL22A1, COL23A1, COL26A1, COL27A1, COL4A2, COL5A3, COL8A1, COLEC12, COLQ, COMMD10, COPA, COPS2, COPZ1, COQ4, COQ8A, COTL1, COX7C, COX8A, CPA4, CPA6, CPEB3, CPLX1, CPNE1, CPNE4, CPNE8, CPNE9, CPS1, CPSF4L, CPT1A, CPZ, CRACR2A, CRB1, CREB5, CREG1, CRHR2, CRISPLD2, CRNKL1, CRTAP, CRY1, CSDE1, CSF1R, CSKMT, CSMD1, CSMD2, CSMD3, CSPG5, CST2, CST8, CTC1, CTCFL, CTNNA2, CTNNA3, CTNNAL1, CTNNB1, CTNNBL1, CTNND2, CTSB, CTXN2, CUX1, CUX2, CWH43, CXCR4, CYB5B, CYBA, CYBB, CYFIP1, CYP4F22, CYP4F3, CYTH1, D2HGDH, DAB1, DAB2, DAG1, DBN1, DCAF1, DCC, DCHS2, DCP1A, DCP1B, DCUN1D2, DDB2, DDC, DDIT3, DDOST, DDR1, DDX17, DDX39A, DDX39B, DDX3X, DDX54, DEF8, DEFB124, DENND2B, DENND2C, DENND3, DENND5A, DENND5B, DEPDC5, DERA, DESI2, DGAT2, DGCR2, DGKB, DGKI, DHH, DHRS7C, DHTKD1, DHX9, DIAPH2, DIP2A, DIP2C, DIPK2A, DISC1, DISP1, DKK2, DLEC1, DLG1, DLG2, DLGAP1, DLGAP2, DLGAP4, DMBT1, DMD, DMRT3, DMTF1, DMXL1, DNAAF11, DNAH6, DNAH9, DNAJA2, DNAJB6, DNAJC11, DNAJC16, DNAJC2, DNAJC5, DNASE1L1, DNM3, DNMT3A, DOC2A, DOCK1, DOCK10, DOCK2, DOCK3, DOCK4, DOCK8, DOK5, DPP10, DPP6, DPP9, DPYD, DRC1, DRC8, DSCAM, DTNA, DTX4, DUSP28, DUSP3, DYNC2H1, DYNLL1, DYRK1A, DYRK3, DYSF, DZANK1, E2F3, EBF2, ECI1, ECSIT, EDA, EDF1, EDIL3, EEA1, EEF1AKMT2, EEF2, EEIG2, EEPD1, EFCAB11, EFEMP1, EFHC2, EFNA3, EFNA5, EGF, EGFL6, EGFR, EHHADH, EI24, EIF2D, EIF3A, EIF3C, EIF3H, EIF3K, EIF4ENIF1, EIF4H, EIF5AL1, EIPR1, ELAC2, ELAVL2, ELF1, ELF2, ELK3, ELK4, ELMO1, ELOVL6, ELP3, ELP4, EMP2, EMP3, EMX1, ENAH, ENKUR, ENO1, ENTREP2, EPB41L2, EPHA4, EPHA6, EPHB2, EPX, ERBB4, ERC1, ERC2, ERCC6L2, ERGIC3, ERO1B, ESR1, ESRRG, ETS1, EXOC2, EXOC4, EXOC8, EXOSC7, EYA3, EYA4, EZH2, F13A1, FADS1, FAM107B, FAM110B, FAM120B, FAM135B, FAM13A, FAM168A, FAM168B, FAM169A, FAM171A2, FAM174C, FAM178B, FAM221B, FAM234B, FANK1, FAP, FARP2, FARS2, FARSB, FASTK, FASTKD2, FAT3, FATE1, FBLL1, FBLN1, FBXL13, FBXO11, FBXO31, FBXO34, FBXO40, FCAR, FCHO2, FDFT1, FER, FETUB, FGF1, FGF12, FGF13, FGF18, FGR, FHAD1, FHIT, FHOD3, FIG4, FIGN, FILIP1, FKBP1B, FLT3, FLVCR2, FMC1-LUC7L2, FMN2, FMNL2, FN1, FNDC11, FNDC3B, FNDC8, FNTA, FOXE3, FOXJ3, FOXK2, FOXN3, FOXO1, FOXP2, FOXP4, FOXRED1, FOXRED2, FPR2, FREM1, FREM3, FRMD4A, FRMD4B, FRMD5, FRMD6, FRMPD4, FRS2, FSHR, FSTL4, FSTL5, FTCDNL1, FTH1, FTL, FTO, FUT8, FXR2, FYRD1, FZD1, FZD3, FZD6, G3BP2, GAB2, GABARAP, GABARAPL1, GABBR2, GABRB1, GAD1, GALK1, GALNT10, GALNT16, GALNT17, GALNT9, GALNTL6, GAN, GANAB, GAPDH, GAS2, GAS7, GATA4, GATAD2A, GATAD2B, GCDH, GCLM, GDA, GFM2, GIGYF2, GIPC2, GJB2, GJD4, GLB1, GLE1, GLI1, GLIS3, GLO1, GLT1D1, GLT8D2, GLUL, GLYR1, GMDS, GNA13, GNAO1, GNAQ, GNAS, GNGT1, GNPTAB, GOLGA1, GOLGA3, GOLGA6C, GOLGA6D, GOLGA7, GOLGA8A, GOLGA8B, GON4L, GPALPP1, GPATCH8, GPBAR1, GPC1, GPC5, GPC6, GPHN, GPI, GPM6A, GPR12, GPR132, GPR155, GPR158, GPRC5A, GPT2, GRAMD1B, GRAMD4, GREB1, GREB1L, GRID1, GRIK3, GRIN1, GRIN2A, GRIN2D, GRIP1, GRK5, GRM3, GRM4, GRM5, GRM7, GRM8, GRTP1, GSDMD, GSG1L, GSKIP, GSTA4, GSTT2, GTF2A1, GTF2IRD1, GTF2IRD2, GTPBP1, GTPBP8, GXYLT2, GYPC, GYS1, H1-2, H1-4, H2AZ1, H2AZ2, H2BC13, H2BC18, H4C3, HAS3, HASPIN, HAX1, HCFC1, HCLS1, HCN4, HDAC4, HDAC6, HDAC9, HDC, HDDC2, HDGF, HDHD3, HDLBP, HEATR3, HEATR5B, HECTD4, HECW2, HERC3, HERPUD1, HERPUD2, HES2, HES7, HFM1, HHAT, HINT3, HIPK2, HIPK4, HK1, HLA-A, HLA-B, HLA-DRB1, HM13, HMCN1, HMGA2, HMGCLL1, HMGN1, HMGN4, HNRNPAB, HNRNPM, HNRNPR, HOPX, HOXA2, HOXC4, HOXD1, HPF1, HPR, HS3ST4, HSBP1, HSD17B12, HSD17B8, HSP90B1, HSPA5, HSPA6, HSPA8, HTR2A, HTR4, HUWE1, HYDIN, IARS1, ID3, IFT20, IFT25, IFT43, IFT46, IFT88, IGF2R, IGFBP5, IGSF21, IGSF9, IKBKE, IKBKG, IL15RA, IL18R1, IL1RAPL1, IL32, IL40, IL4I1, IL6R, ILF2, ILF3, ILRUN, IMMP2L, IMPA2, INPP4B, INPP5B, INPP5D, INTS1, INTS13, INTS14, INTS4, IPCEF1, IPO5, IPO7, IPO8, IPO9, IPPK, IQCJ, IQSEC1, IQSEC3, IRF2, IRF2BPL, IRX1, ISOC2, ITCH, ITGA9, ITGBL1, ITPK1, ITPKB, ITPR2, JADE1, JADE2, JAG2, JAK2, JAK3, JAKMIP2, JAKMIP3, JHY, JKAMP, KALRN, KANK1, KANK4, KANSL1L, KAT6A, KATNIP, KCNA1, KCNAB1, KCNC1, KCNG2, KCNG4, KCNH1, KCNH3, KCNH5, KCNH7, KCNH8, KCNIP1, KCNIP4, KCNJ3, KCNJ4, KCNK6, KCNMA1, KCNMB2, KCNN3, KCTD1, KCTD16, KCTD20, KCTD5, KDELR2, KDM2A, KDM3B, KDM4B, KDM4C, KDM5B, KDM7A, KDM8, KHDRBS1, KHDRBS2, KHDRBS3, KIAA0753, KIAA0825, KIAA1217, KIAA1755, KIAA1958, KIF13B, KIF1B, KIF20A, KIF24, KIF26B, KIF2C, KIF4A, KIF5C, KIF6, KIFAP3, KIRREL3, KL, KLF12, KLHL12, KLHL27, KLHL29, KLHL34, KLHL35, KLHL7, KLHL8, KLK10, KRT222, KRT23, KRT25, KRT75, KRT81, KSR2, KYNU, LAMA2, LAMA5, LAMB2, LAMC1, LANCL2, LAPTM4A, LAPTM4B, LARGE1, LARP1, LARP1B, LARP4, LBR, LCP1, LDAH, LDB2, LDHA, LEKR1, LENG9, LEPR, LGALS8, LHX4, LHX5, LIFR, LIMCH1, LIME1, LIMK1, LIN52, LIN54, LIN7A, LINGO2, LIX1L, LMBR1, LMBR1L, LMBRD2, LMF2, LMLN, LMO7, LMTK1, LMX1B, LONRF2, LOXHD1, LOXL1, LPA, LPAR1, LPAR3, LRGUK, LRIG3, LRP11, LRP1B, LRP8, LRRC27, LRRC32, LRRC37A3, LRRC40, LRRC4C, LRRC58, LRRIQ1, LRRK1, LRRTM1, LRRTM3, LRTOMT, LTA4H, LTB4R, LTBP1, LTBP4, LUZP2, LVRN, LYN, LYRM4, LYST, MACF1, MACROD2, MACROH2A1, MAD1L1, MAEL, MAGEA9, MAGEB3, MAGEF1, MAGI2, MAGT1, MAMDC2, MAML1, MAMLD1, MAN2A1, MAN2B2, MANSC1, MAOA, MAP2K5, MAP3K15, MAP3K2, MAP3K20, MAP3K3, MAP3K4, MAP4K3, MAP4K4, MAPK1, MAPKBP1, MAPRE1, MARCKS, MARK1, MARVELD3, MATN3, MATR3, MAVS, MAX, MAZ, MB21D2, MBD1, MBD2, MBD5, MBNL2, MBOAT2, MBTPS2, MCCC1, MCM10, MCM9, MCPH1, MCTP1, MCTS2, MDFIC, MDGA1, MDGA2, MDH2, MDM2, MDM4, MECOM, MED12L, MED13L, MED14, MED16, MED26, MED9, MEGF11, MEGF8, MEIS1, MEOX2, MET, METTL14, METTL25B, METTL26, METTL27, METTL9, MFAP3, MFSD6, MGAT4C, MGLL, MGMT, MGST2, MIA2, MIB1, MICAL2, MICAL3, MICU1, MID1, MIGA1, MINPP1, MIOS, MIOX, MIPEP, MLH1, MLLT3, MMACHC, MMGT1, MMP17, MMRN1, MMRN2, MMUT, MORC1, MORC4, MOV10L1, MPHOSPH6, MPP7, MPRIP, MRAP2, MRPL34, MRPL37, MRPL48, MRPS2, MRPS31, MRPS5, MRTFB, MSI2, MSN, MSRA, MTDH, MTHFD2, MTHFD2L, MTM1, MTMR12, MTMR4, MTPN, MTSS1, MTUS1, MTUS2, MUC13, MUC21, MUC22, MUSK, MUTYH, MXI1, MYH15, MYH9, MYL10, MYL12B, MYNN, MYO18B, MYO1D, MYO5B, MYO7B, MYO9A, MYRIP, MYT1L, NAA10, NAA50, NAALADL2, NADK, NALF1, NAPG, NAV2, NAV3, NBEA, NBL1, NCAM1, NCAPD3, NCAPG, NCKAP5, NCOA3, NCOA7, NCR1, NCSTN, NDC1, NDNF, NDUFA12, NDUFAF2, NDUFS7, NECTIN1, NECTIN2, NEDD4, NEGR1, NEK11, NEK6, NELL1, NEMF, NEO1, NEU2, NF2, NFIB, NFIX, NFYB, NHSL1, NIBAN2, NIPAL2, NIPBL, NKAIN2, NKAIN3, NKD1, NKTR, NKX2-4, NKX3-1, NLRP7, NME1, NME7, NMNAT2, NOL4, NOP2, NOS1AP, NOTCH2, NOX4, NOXA1, NOXRED1, NPAS2, NPAS3, NPM1, NPTX1, NR1H4, NR2C2, NR3C1, NR3C2, NRAS, NRG1, NRG3, NRXN1, NRXN2, NRXN3, NSA2, NSMCE2, NT5DC1, NTM, NTRK2, NTRK3, NUAK1, NUCKS1, NUDCD3, NUDT4B, NUP133, NUP155, NUP188, NUP205, NUP214, NUP85, NUTF2, NWD2, NXT2, NYAP1, OAZ1, OBSCN, OBSL1, OCA2, OCRL, ODAD2, ODF1, ODR4, OPCML, OPN3, OPRM1, OPRPN, OR13D1, OR4F17, OR4K15, OR7D2, OSBPL10, OSBPL1A, OSCP1, OSGIN1, OSR2, OVCA2, OXA1L, OXR1, P2RY14, P2RY2, P2RY8, PAAF1, PABPC4, PACSIN2, PAICS, PAK2, PALM2AKAP2, PANX1, PAPPA, PARD3B, PARD6G, PARP12, PARP15, PARP16, PARP2, PARVB, PATL1, PAX7, PBRM1, PBX1, PCBD2, PCBP2, PCDH10, PCDH11X, PCDH11Y, PCDH15, PCDH18, PCDHGC3, PCLO, PCMT1, PCNX1, PCOLCE, PCOLCE2, PCSK6, PDCD6IP, PDE10A, PDE11A, PDE3A, PDE4A, PDE4C, PDE4D, PDE5A, PDE6B, PDE7B, PDGFC, PDHX, PDIA4, PDLIM2, PDLIM5, PDS5A, PDXK, PEAK1, PECAM1, PELP1, PEX14, PFAS, PFKL, PGAM5, PGAP6, PGBD1, PGLYRP3, PGLYRP4, PGM1, PGRMC1, PHACTR1, PHACTR2, PHF13, PHF14, PHF21B, PHKB, PHKG1, PHOX2B, PHTF1, PI4KA, PI4KB, PID1, PIEZO1, PIEZO2, PIGK, PIGT, PIGZ, PIK3AP1, PIK3CD, PIK3R6, PIM1, PIR, PITHD1, PITPNA, PITPNC1, PITPNM2, PKD1L3, PKIG, PKLR, PKM, PKP1, PLA2R1, PLB1, PLCB1, PLCG2, PLCH1, PLCL2, PLCZ1, PLEC, PLEKHA6, PLEKHA7, PLEKHG4B, PLGLB2, PLK5, PLP2, PLPPR1, PLPPR3, PLS1, PLSCR3, PLXDC1, PLXNA2, PLXND1, PMF1-BGLAP, PMP22, PNKD, PNPLA3, POGZ, POLD2, POLDIP3, POLE, POLE3, POLR1H, POLR2A, POLR3B, POLR3D, POLRMT, POP1, POU4F3, POU6F2, PPARA, PPARD, PPARGC1A, PPAT, PPEF2, PPFIBP1, PPIA, PPIB, PPIE, PPIL4, PPM1H, PPM1L, PPME1, PPP1R12B, PPP1R15B, PPP1R3D, PPP1R9A, PPP2R1A, PPP2R2B, PPP2R2C, PPP2R3B, PPP2R5E, PPP3R2, PPP4R2, PPP6R2, PPP6R3, PRCC, PRDM16, PRDX5, PRKAR1B, PRKCA, PRKCZ, PRKG1, PRKN, PRMT3, PRNP, PROSER1, PRR5, PRSS56, PRUNE2, PSAP, PSD3, PSMA3, PSMA7, PSMB2, PSMD11, PSMD14, PSME3, PSPC1, PTBP3, PTCH2, PTDSS1, PTGES, PTGES3, PTGR2, PTH2R, PTK2, PTP4A1, PTP4A3, PTPN12, PTPN13, PTPN18, PTPN23, PTPN3, PTPRD, PTPRG, PTPRJ, PTPRM, PTPRN2, PTPRT, PTPRU, PTX4, PUDP, PWWP3B, PXDNL, PYCR1, PYGB, PYGO2, PYY, QKI, QTMAN, QTRT1, RAB11A, RAB14, RAB1B, RAB27A, RAB3B, RAB3GAP1, RAB3GAP2, RAB40B, RAB5B, RAB5C, RABEP1, RABGAP1, RABL2B, RAC1, RAC3, RACGAP1, RAD23B, RAD51D, RAD54L2, RAI14, RALGAPA1, RALGAPA2, RANBP1, RAP1GAP, RAP1GAP2, RAPGEF1, RAPGEF4, RAPGEFL1, RASD2, RASGRF2, RASSF10, RBBP7, RBFOX1, RBFOX2, RBFOX3, RBKS, RBL1, RBM23, RBM3, RBM6, RBMS2, RBMS3, RCBTB1, RCC1, RDX, REEP2, REG3A, RELN, REPIN1, RET, RFTN1, RFX3, RFX4, RGL3, RGPD1, RGS12, RGS20, RGS6, RGS9, RHBDF2, RHOF, RHOT1, RHOU, RHPN2, RIDA, RILPL1, RIMS1, RIMS2, RIN2, RINT1, RIPK1, RIPOR3, RMND1, RNF13, RNF152, RNF167, RNF187, RNF207, RNF216, RNF217, RNF41, RNF44, ROBO1, ROR1, RORB, RPAIN, RPF1, RPL17-C18orf32, RPL18, RPL23, RPL30, RPL37A, RPL8, RPLP1, RPN2, RPP14, RPRD1B, RPS13, RPS14, RPS15A, RPS25, RPS29, RPS3, RPS4X, RPS5, RPS6KA2, RPS6KA3, RSPO1, RSPO3, RSPRY1, RSU1, RTL6, RTN4R, RUBCNL, RUFY3, RUNX1T1, RUNX2, RUNX3, RUVBL1, RWDD1, RWDD2A, RXRB, RYR2, RYR3, S100A10, SACM1L, SAMD1, SAMD12, SAMM50, SASH1, SATB1, SAXO1, SAYSD1, SBF2, SCAF11, SCAF8, SCAP, SCCPDH, SCD, SCFD2, SCHIP1, SCLY, SCN11A, SCN2A, SCN5A, SCN8A, SCOC, SDK1, SEC14L1, SEC14L2, SEC23B, SEC61A1, SEC63, SELENOH, SELENOT, SEMA3C, SEMA3F, SENP6, SERHL2, SERPINE2, SETD5, SETD6, SF1, SF3A3, SFMBT1, SFMBT2, SGCD, SGCE, SGCZ, SGK1, SGPP1, SH2B3, SH2D5, SH3BP5, SH3GL2, SH3PXD2A, SHANK1, SHANK2, SHB, SHCBP1L, SHF, SHISA6, SHLD1, SHQ1, SIGLECL1, SIGMAR1, SIK2, SIK3, SIM2, SIMC1, SIN3B, SIPA1L3, SIRAL1, SIRT1, SIRT5, SIRT6, SIX4, SKIC8, SKOR1, SLA2, SLAIN2, SLC12A7, SLC12A8, SLC13A3, SLC14A2, SLC22A13, SLC22A23, SLC22A3, SLC25A13, SLC25A23, SLC25A25, SLC25A3, SLC25A30, SLC25A40, SLC25A42, SLC25A43, SLC25A5, SLC25A53, SLC2A13, SLC35A2, SLC35D4, SLC35E2B, SLC35F3, SLC35F5, SLC35F6, SLC37A3, SLC37A4, SLC38A12, SLC38A4, SLC38A6, SLC39A11, SLC3A2, SLC41A1, SLC41A2, SLC46A1, SLC4A4, SLC4A5, SLC5A1, SLC67A1, SLC6A3, SLC6A4, SLC6A6, SLC71A2, SLC7A11, SLC7A5, SLC7A6, SLC7A9, SLC8B1, SLC9A3, SLC9C2, SLC9D1, SLCO1B3, SLCO5A1, SLIT2, SLMAP, SLPI, SLTM, SLX4IP, SMAD2, SMAD6, SMAD9, SMARCA5, SMARCAD1, SMC5, SMCHD1, SMCO4, SMG6, SMG7, SMIM13, SMIM26, SMOC1, SMOC2, SMTN, SMYD3, SNCAIP, SNTG1, SNTG2, SNX12, SNX2, SNX24, SNX8, SOCS5, SOD1, SORCS1, SORCS2, SOS1, SOS2, SOX5, SP100, SP4, SPACA6, SPARC, SPATA16, SPCS1, SPCS2, SPECC1, SPG7, SPICE1, SPIDR, SPOCK3, SPRY3, SPSB4, SPTB, SPTLC2, SRP9, SRPK1, SRRM1, SRRM2, SRRM4, SRSF11, SRSF9, SRXN1, SSB, SSBP3, SSR3, SSR4, SST, SSX2IP, ST18, ST20-MTHFS, ST6GALNAC3, ST8SIA1, STAG1, STAG2, STAMBP, STBD1, STEAP3, STK11, STK24, STK26, STMN2, STMP1, STOM, STOML2, STON2, STPG1, STPG2, STS, STT3A, STT3B, STUB1, SUFU, SULF2, SULT4A1, SUN1, SUZ12, SVOP, SYAP1, SYNE1, SYNPO2, SYNPR, SYPL1, SYT1, SYT7, SYTL1, TACC1, TADA2B, TAF4, TAF7, TAF8, TAFA1, TAFA4, TAFA5, TAGLN2, TANC2, TANGO2, TAOK1, TAOK2, TAOK3, TASOR, TBC1D10C, TBC1D14, TBC1D2, TBC1D4, TBC1D5, TBC1D8, TBL1XR1, TBX3, TBX4, TBXA2R, TBXAS1, TC2N, TCF12, TCF3, TCF7L2, TDP1, TDRD3, TEAD1, TEAD4, TECRL, TEK, TENM1, TENM2, TENM3, TENM4, TERB1, TEX101, TEX11, TEX264, TFCP2L1, TFDP2, TGIF2-RAB5IF, THAP4, THAP8, THOC1, THRA, THSD4, THSD7A, THSD7B, THTPA, TIA1, TIMM50, TIMP2, TIMP4, TJP1, TK2, TKFC, TKT, TLCD4-RWDD3, TLE5, TLK1, TM9SF4, TMBIM6, TMC3, TMC5, TMCC3, TMED10, TMED2, TMED4, TMED7-TICAM2, TMED9, TMEM107, TMEM117, TMEM121B, TMEM132B, TMEM132D, TMEM132E, TMEM14B, TMEM150B, TMEM161A, TMEM178B, TMEM204, TMEM205, TMEM214, TMEM229B, TMEM232, TMEM259, TMEM37, TMEM45A, TMEM59, TMEM65, TMEM87A, TMPRSS3, TMPRSS6, TMSB10, TMSB4X, TMTC2, TMX1, TNFAIP1, TNFSF18, TNIK, TNIP2, TNKS2, TNPO1, TNPO2, TNS1, TNXB, TOMM20, TOMM34, TOMM5, TOMM6, TOMM70, TOP1, TOP1MT, TOP2B, TOPBP1, TOR1AIP1, TOR3A, TOX2, TP53INP1, TPCN1, TPK1, TPM3, TPR, TRABD2B, TRADD, TRAF2, TRAK1, TRAM1, TRAPPC11, TRAPPC12, TRAPPC3, TRAPPC9, TRHDE, TRIM32, TRIM41, TRIM66, TRIM67, TRIP12, TRIP13, TRPC1, TRPC3, TRPM1, TRPM6, TRPM7, TRRAP, TSEN2, TSHZ2, TSLIG2, TSNARE1, TSPAN3, TSPO, TTC27, TTC28, TTC7A, TTC7B, TTC8, TTF1, TTI2, TTLL11, TTN, TTYH2, TUBA1A, TUBA1B, TUBA1C, TUBB, TUG1, TXN2, TXNRD1, TYW1B, UBAC2, UBAP1, UBAP2L, UBASH3A, UBASH3B, UBB, UBE2F, UBE2G1, UBE2H, UBE2R2, UBE2S, UBE2V1, UBE2W, UBL4A, UBL5, UCHL3, UCP2, UFSP2, UMODL1, UNC13C, UNC45B, UNG, UPF1, UQCRH, URGCP, UROS, USP13, USP17L1, USP17L2, USP17L3, USP2, USP21, USP24, USP26, USP40, USP53, USP9X, USP9Y, UST, UTP20, UTP4, UTRN, VAC14, VAMP2, VAMP4, VAPA, VAV2, VAV3, VGLL4, VIM, VIPR2, VPS11, VPS13A, VPS13B, VPS13D, VPS72, VRK3, VTCN1, VTI1A, WASF2, WBP4, WDHD1, WDR33, WDR45, WDR45B, WDR53, WDR76, WDR82, WDTC1, WEE1, WIPF1, WIPF2, WNK1, WNK2, WNK4, WNT5A, WNT6, WTAP, WWC1, WWC3, WWOX, WWP2, XG, XIRP1, XKR3, XKR4, XKR5, XKR6, XKR7, XKR9, XPC, XPO6, XPO7, XRN1, YEATS2, YES1, YJEFN3, YRDC, YTHDF1, YWHAG, YY1, YY1AP1, ZBED6, ZBP1, ZBTB16, ZBTB21, ZC3H3, ZC3H4, ZC3HC1, ZCCHC14, ZDHHC15, ZDHHC18, ZDHHC5, ZDHHC7, ZFAND3, ZFHX4, ZFP64, ZFPM2, ZFR, ZFTRAF1, ZFX, ZFYVE28, ZHX2, ZKSCAN5, ZKSCAN7, ZMAT4, ZMAT5, ZMPSTE24, ZMYND11, ZNF10, ZNF106, ZNF148, ZNF169, ZNF195, ZNF213, ZNF229, ZNF280C, ZNF280D, ZNF324, ZNF354A, ZNF354B, ZNF365, ZNF366, ZNF385A, ZNF398, ZNF436, ZNF438, ZNF497, ZNF518A, ZNF638, ZNF714, ZNF735, ZNF75A, ZNF761, ZNF770, ZNF776, ZNF784, ZNF804B, ZNF81, ZNF827, ZNF839, ZNF84, ZNFX1, ZNRF1, ZSWIM6, ZW10, ZWILCH, ZXDB
Column: NIHMS545792-supplement-3.xlsx-M14_Cluster_Num_name-Summary_of_METTL14_target_genes_based_on_4SU-PAR-CLIP

Paper: PMC3911877
